Paper: PMC2952334
Gene lists read by software from the paper's tables and supplementary files (Rummagene). Names were converted to human gene symbols, whatever the organism studied; row order is not kept.

Column: ECAM2011-924851.nxml--Gene_name
Caption: genes that were ≥2-fold upregulated or downregulated in the berberine group as shown in **Table 5**  The genes that expressed differently between berberine group and control group (fold change ⩾2.0, P < .05)SLC2A4MAPK8MAPK14PPARαPPARγCEBPPPARγC1αUCP2RETNHNF4α
Genes (8): SLC2A4 MAPK14 HNF4A PPARA RETN CEBPA UCP2 MAPK8
